Paper: PMC9172180
Gene lists read by software from the paper's tables and supplementary files (Rummagene). Names were converted to human gene symbols, whatever the organism studied; row order is not kept.

Column: 12957_2022_2595_MOESM4_ESM.xlsx-Table_S2-Supplementary_Table_S2_The_genes_identified_by_Pearson_correlation_analysis_were_significantly_negatively_correlated_with_risk_score
Caption: A total of **2**  Additional file 4: Supplementary Table S2. The genes identified by Pearson correlation analysis were significantly negatively correlated with risk score
Genes (299): ACTG1, SPINT1, PLIN3, SMTN, NGRN, TEAD4, SEMA4B, ENTPD7, MRTFA, COL4A2, TRIP10, ATP2A2, MARVELD1, RELA, PPTC7, TGIF1, TNFAIP1, KLF3, BCAR3, PRSS23, SLC16A3, KCMF1, ZNF384, DUSP5, RNF4, INTS1, LAMB3, NPAS2, PAFAH1B2, PTPN11, PXN, WDR1, HMGA1, PLBD2, MYH9, ERO1A, DDX23, CANT1, TMEM214, ARHGEF4, IL4R, PGM2, BMP1, STK38L, AVPI1, PLK2, PIEZO1, TRAM2, SERPINE1, EIF4G1, KRT17, MESD, TRIM29, NPTN, FAM114A1, SMOX, ADAMTS12, SHC1, PCDH7, PPFIBP1, BCAR1, MDFI, ITPRIPL2, C11orf24, FSTL3, FHL2, SACK1A, SLMAP, DSG2, COL7A1, TRIP4, KLF4, ASAP1, ST3GAL4, MFSD12, ICMT, ARHGEF18, SMAD3, SAMD4B, EIF3A, CD99, PICALM, TNFRSF21, RALB, PRDM4, TMC7, TNS4, PPP4R1, SPECC1, ZNF697, ACTN1, CYFIP1, MAFK, MYL12A, ITGA5, KRT6A, STK24, MAP4, SMARCAL1, MTMR2, AFAP1, KRT16, YWHAG, GSK3A, PDLIM7, FSCN1, COL15A1, CRYBG2, PLAUR, RAB35, TNFRSF1A, LEO1, NECTIN2, CLPTM1, RHOF, DYNC1I2, CD276, PDLIM5, ZBED1, COL4A1, TPM4, IER3, PMEPA1, PPP2R1A, MAP2K1, ITGB4, PTGFRN, CDC42BPB, SNX9, SEMA3C, LRRC59, ERRFI1, JAK1, PIP4K2C, ZDHHC5, CLIP1, COL5A2, OPN3, AP2A1, KLF10, BTBD1, PTPN9, MXRA5, NRBP1, TJP1, AGFG1, NOTCH3, FURIN, ATP2B1, MAFF, CREG2, AMFR, GAS2L1, SLC8B1, ACSL3, CSGALNACT1, AHNAK2, LRP10, EPHA2, ADAM10, SEMA7A, JUP, PLEC, ERLIN1, POLG, KRT81, KRT18, GALNT4, SBK3, LAMC2, ADIPOR2, VAV2, PPARD, BCL9L, CHPF, CFL1, NCK2, LUZP1, ZNF185, LTBR, LRP11, ELK3, AKAP12, MMP14, KRT80, DNAJB4, EIF4H, GJB3, LMNA, MAEA, SLCO4A1, WBP11, FAM222B, FOSL1, SERINC3, NCKAP1, TMEM184B, SEC31A, PPP1R13L, DSC2, KRT8, SOWAHC, FKBP9, GPR153, VCL, RDX, DMWD, TIMP2, PHLDB2, IGF1R, ZYX, PLOD1, CKAP4, STRAP, KRT7, PVR, ITGB5, DNAJC14, SUPT5H, MYADM, TUBB3, RREB1, RND3, VEGFC, ATG9A, SERPINB5, MYO1E, VANGL1, MICALL1, CASP9, OXSR1, LEPROT, PRMT2IP, LAMA3, ITGB1, VPS18, LAMB1, CSNK1E, B4GALT1, IL11, ADGRF4, EHBP1, RALBP1, SLC2A1, TICAM1, USP5, COL5A1, TRAF7, GALNT2, MAPK6, PSMD1, RHOV, PACS1, CMIP, ANKLE2, TMOD3, PERP, MAP4K4, S100A16, TMEM127, ULK1, GNB1, CDKN1A, ACTN4, CD109, AP1S3, PDGFB, ABCC1, AGPS, PLCD3, FLNC, DKK1, CAMK2N1, LYPD3, NFE2L1, PCBP1, PPP6R1, VDAC2, LRRC8A, BMAL2, MEAK7, ARCN1, TTLL12, PTBP1, LOXL2, SPHK1, SLK, BZW1, GCN1, DAG1, ITPRIP, VASP, UBC, C1QTNF6, TLNRD1, PKM, FOSL2, XRCC5, LATS2

Column: 12957_2022_2595_MOESM3_ESM.xlsx-Table_S1-Supplementary_Table_S1_Univariate_Cox_regression_analysis_of_54_TGFβ_signaling-related_genes
Caption: The univariate Cox regression OS analysis showed that **1**  Additional file 3: Supplementary Table S1. Univariate Cox regression analysis of 54 TGFβ signaling-related genes
Genes (54): SKIL, NOG, SLC20A1, PPP1R15A, LEFTY2, PMEPA1, HIPK2, TRIM33, ARID4B, CTNNB1, HDAC1, FKBP1A, THBS1, TJP1, ID3, RHOA, ID1, RAB31, ACVR1, SMURF2, SMAD6, FNTA, SPTBN1, IFNGR2, CDK9, SMURF1, BMP2, XIAP, CDH1, SKI, WWTR1, SMAD3, ENG, KLF10, TGIF1, BCAR3, TGFBR1, ID2, FURIN, LTBP2, SMAD7, APC, SMAD1, BMPR1A, JUNB, SERPINE1, TGFB1, PPP1CA, PPM1A, MAP3K7, UBE2D3, NCOR2, BMPR2, CDKN1C
